Gene lists read by software from the paper's tables and supplementary files (Rummagene). Names were converted to human gene symbols, whatever the organism studied; row order is not kept.

Genes (13): CCDC77, CD93, CDCA7L, CNOT6L, COMP, FZD3, GALNT6, GNPDA1, HIGD1A, KIF23, NOL10, TK1, TOB1
Column: main.nxml--gh
Caption: The full list of 13 gene pairs, l=(gh,gk), and their coefficients were summarized in **Table 3**  Full list of 13-GPs and their coefficientsPRUNERAB8BZNF438CHD2GBP4HTR7GZMADCBLD2COL4A1NKG7CXCL13H1FXEPS8

Genes (13): CHD2, COL4A1, CXCL13, DCBLD2, EPS8, GBP4, GZMA, H1-10, HTR7, NKG7, PRUNE1, RAB8B, ZNF438
Column: main.nxml--gk

Paper: PMC9873666
